Gene lists read by software from the paper's tables and supplementary files (Rummagene). Names were converted to human gene symbols, whatever the organism studied; row order is not kept.

Genes (11): FAM3D BRCA1 RASA1 VPS45 MTOR PLEKHA7 ARHGEF18 HINT2 TOP1 BCL2 HR
Column: ijgm-14-4095.nxml--Gene
Caption: subjected to univariate Cox regression analysis, identifying 10 IRGs as significant (P < 0.05) (**Table 1**)  Immune-Related Genes in the GSE53963 DatasetHRBRCA1BCL2ARHGEF18RASA1PLEKHA7FAM3DTOP1MTORVPS45HINT2

Paper: PMC8331220
